Paper: PMC8804196
Gene lists read by software from the paper's tables and supplementary files (Rummagene). Names were converted to human gene symbols, whatever the organism studied; row order is not kept.

Column: main.nxml--Gene
Caption: synthesis, and quantitative PCRs were performed as previously described (43). Primers are listed in **Table 3**  Primers for quantitative PCRABCB1ACACAACTBDDIT3 (CHOP)B2MFASNGAPDHHMGCLRNA18SN1TBPTUBB2A
Genes (10): FASN B2M DDIT3 GAPDH ACTB HMGCL ACACA TBP ABCB1 TUBB2A
